Gene lists read by software from the paper's tables and supplementary files (Rummagene). Names were converted to human gene symbols, whatever the organism studied; row order is not kept.

Genes (838): AANAT, ABCB5, ABCD1, ABCG1, ABHD17C, ABTB2, ACAN, ACOD1, ACOT9, ACP2, ACSL4, ACSL5, ACVR1B, ACVRL1, ADA, ADAM19, ADAMTS14, ADAMTS17, ADAMTS2, ADAP2, ADGRA2, ADGRB1, ADGRE1, ADGRE2, ADPRH, ADTRP, AGPAT4, AGRN, AGTRAP, AHR, AIM2, AKT1S1, ALAS1, ALDH3B1, ALOX15B, ALPK1, AMPD3, ANK3, ANKRD22, ANKRD66, ANOS1, ANXA10, AP5B1, APOBEC3A, APOBEC3B, APOL1, APOL2, APOL3, APOL4, APOL6, APP, ARHGAP31, ARHGEF10L, ARHGEF11, ARL11, ARL8B, ARRDC4, ARSB, ART3, ASAP1, ASAP2, ASPHD2, ATF5, ATOSB, ATOX1, ATP10B, ATP13A3, ATP1B1, ATP2C1, ATP6V1H, B4GALNT1, BASP1, BATF, BATF2, BATF3, BAZ1A, BCAS1, BCL2L14, BCL3, BCL6, BHLHE40, BLVRA, BMAL2, BNIP5, BST2, BTBD19, C1QA, C1QB, C1QC, C1QTNF1, C1R, C1S, C2, C2CD4A, C2CD4B, C3AR1, C9orf72, CACNA1A, CALHM6, CARD6, CASP4, CASP7, CATIP, CAVIN4, CC2D2A, CCDC170, CCDC200, CCL1, CCL13, CCL19, CCL8, CCM2L, CCNA1, CCSER1, CD14, CD163, CD209, CD274, CD300E, CD300LF, CD38, CD40, CD44, CD80, CD82, CD93, CDC42EP2, CDC42EP4, CDCP1, CDH1, CDK14, CDS1, CDYL2, CEACAM1, CEACAM3, CEMIP, CEP112, CEP15, CETP, CFAP58, CFLAR, CGAS, CH25H, CHI3L2, CHMP5, CHST15, CHST2, CIMAP1B, CISH, CKAP4, CLEC4E, CLEC4G, CLEC5A, CLEC6A, CLGN, CLIC1, CLIC4, CLIP1, CLMN, CMKLR1, CMPK2, CMTM8, CNGB1, CNP, CNTLN, COL1A2, COL6A5, COX6B2, CP, CPD, CPXM1, CR1L, CRACD, CRISPLD2, CRLF2, CSF1, CSF2, CSF2RA, CSF2RB, CTNNA1, CTNND2, CTSC, CTSH, CTSZ, CTTNBP2NL, CXCL10, CXCL12, CXCL16, CXCL9, CYB5R2, CYP19A1, CYP2J2, CYP7B1, CYRIA, DAB2IP, DAPK1, DCPH1, DDX60, DDX60L, DEFB1, DENND5A, DEPP1, DHX58, DLEU7, DLL1, DMXL2, DNAH17, DNAJC3, DNAJC6, DNER, DOCK1, DOK3, DRC4, DSE, DTX2, DTX3L, DUOX2, DUOXA2, DUSP3, DUSP5, DUSP6, EBI3, EDEM2, EDN1, EHD2, EHF, EIF2AK2, EMILIN2, ENPP2, ENPP3, ENPP7, ENTPD7, EPB41L3, EPHA2, EPSTI1, EREG, ETV5, ETV7, F3, FAAH2, FAM110B, FAM114A1, FAM135B, FAM151B, FAP, FAR2, FAS, FBXO39, FBXO6, FCAR, FCER1G, FCER2, FCGR1A, FCGR2A, FCGR3A, FCRL4, FERMT2, FEZ1, FFAR2, FFAR3, FGF2, FHAD1, FHDC1, FJX1, FLOT1, FLT1, FLVCR2, FMN1, FMNL2, FOXP3, FPR1, FPR2, FRMD3, FSCN1, FSD1L, FURIN, FZD5, GABRR2, GAL3ST2, GALNT6, GAS6, GATA2, GBA1, GBP1, GBP2, GBP3, GBP4, GBP5, GBP6, GBP7, GCH1, GFAP, GGT5, GLDC, GLIPR2, GLIS3, GLRX, GLT1D1, GLUL, GNA15, GNB4, GNG10, GNS, GPC5, GPR137B, GPR161, GPR68, GPR84, GRAMD1A, GREM2, GRIN1, GRINA, GSAP, GSTO1, HAPLN3, HAVCR2, HCAR3, HCK, HCRTR1, HDGFL3, HDX, HECW2, HEG1, HELZ2, HERC5, HERC6, HIF1A, HIP1, HK3, HLX, HM13, HMSD, HNMT, HPD, HPN, HPSE, HRH1, HS3ST1, HS3ST3A1, HS3ST3B1, HTRA3, IDO1, IDO2, IER3, IFI16, IFI35, IFI44, IFI44L, IFI6, IFIH1, IFIT1, IFIT2, IFIT3, IFIT5, IFITM1, IFITM3, IFNAR1, IFNGR2, IGF2BP2, IGF2BP3, IGFN1, IGLON5, IL12B, IL12RB2, IL13, IL15, IL15RA, IL18, IL18BP, IL1A, IL2, IL22, IL24, IL27, IL2RA, IL31RA, IL3RA, IL4I1, IL6, IL7, ILDR1, IRAK2, IRAK3, IRF1, IRF7, IRF8, IRF9, ISG15, ISG20, ITGA1, ITPRIPL2, JAG1, JAK2, JPH4, KCNE5, KCNJ15, KCNJ2, KCNK13, KCNMB1, KCNN1, KCNN4, KCNQ4, KCTD12, KIAA0040, KIFC3, KL, KLF6, KLHDC7B, KREMEN1, KRT23, LACTB, LAD1, LAG3, LAIR1, LAMB3, LAMP3, LAP3, LCP2, LDLRAD3, LEPROT, LGALS1, LGALS3BP, LHFPL6, LILRA1, LILRA2, LILRA5, LILRA6, LILRB1, LILRB2, LILRB3, LILRB5, LIMK2, LIMS1, LIPM, LMNB1, LPAR1, LRG1, LRRC18, LRRC25, LRRC3, LRRC31, LRRC32, LRRC38, LRRK2, LSS, LTBP2, LTBR, LY6E, LYN, MAB21L3, MACC1, MAMLD1, MAOA, MAP1A, MAP3K20, MAP3K8, MAP7, MAPK11, MARCO, MB21D2, MCOLN2, MCTP1, MCTP2, MDK, MEFV, MEIS3, MELK, MEOX1, MLKL, MN1, MOB3B, MOV10, MPP3, MPZL1, MS4A6E, MS4A7, MSANTD3, MSR1, MT1E, MT1F, MT1G, MT1X, MT2A, MTF1, MTHFD2, MUC1, MVP, MX1, MX2, MXD1, MYBPH, MYO10, MYO1B, MYO1G, MYO7A, MYO7B, MYOF, NABP1, NAMPT, NAV3, NBN, NCF1, NDP, NDST1, NECTIN2, NEFH, NEURL3, NEXN, NHSL3, NICOL1, NIM1K, NIPAL4, NMI, NMNAT2, NOD2, NOL3, NPC1, NPFFR1, NPR1, NPTN, NR1H3, NR6A1, NRN1, NRXN2, NTSR1, NUCB1, NXPH4, OAS1, OAS2, OAS3, OASL, OCSTAMP, OLFML2B, OSCAR, OSGIN2, P2RX2, P2RY14, P2RY6, P4HA2, PALM2AKAP2, PANX1, PANX2, PAPSS1, PARP11, PARP12, PARP14, PARP9, PDCD1LG2, PDE4A, PDE4B, PDLIM4, PDLIM7, PDPN, PDSS1, PERM1, PFKFB3, PID1, PIK3AP1, PILRA, PIM1, PITPNA, PLA1A, PLA2G4A, PLAUR, PLCB4, PLEK, PLEKHN1, PLEKHO2, PLGRKT, PLIN3, PLOD2, PLSCR1, PLSCR2, PLSCR4, PLTP, PLXNC1, PML, PNPLA1, PPP1R17, PPP1R3B, PRDM16, PRG4, PRLR, PROCR, PRR16, PRRG1, PSD3, PSMA6, PSMB9, PSME2, PSTPIP2, PTAFR, PTGIR, PTPN1, PTPN12, PTX3, PXT1, QPCT, QSOX1, RAB13, RAB31, RAB39A, RALB, RAPGEF2, RAPH1, RARRES1, RASSF4, RASSF8, RCN1, RELB, RETN, RFX2, RGS1, RHBDF2, RHEBL1, RHOU, RHOV, RIGI, RIN2, RIPK2, RIPOR3, RMI2, RNF144B, RNF19B, RNF213, ROBO1, ROM1, RP2, RSAD2, RSPO3, RTN2, RTN4RL2, RTP4, S100A12, S100A2, S100A8, S100A9, S1PR2, SAMD4A, SAMD9, SAMD9L, SASH1, SBF2, SBNO2, SCARF1, SCG3, SCG5, SDC3, SECTM1, SEMA3F, SEMA4A, SEMA6B, SERPINA1, SERPINB9, SERPING1, SGMS1, SGPP2, SHISAL1, SHOC1, SHTN1, SIGLEC1, SIGLEC10, SIGLEC12, SIGLEC14, SIGLEC16, SIGLEC5, SIGLEC9, SLAMF8, SLAMF9, SLC11A1, SLC11A2, SLC16A10, SLC1A2, SLC22A4, SLC24A3, SLC25A24, SLC26A9, SLC27A2, SLC2A6, SLC30A1, SLC30A4, SLC31A2, SLC39A1, SLC39A11, SLC39A8, SLC43A2, SLC4A8, SLC5A4, SLC68A1, SLC6A9, SLC7A7, SLC8A3, SLC9A4, SLCO2B1, SLCO5A1, SLPI, SMCO2, SMCO4, SMOX, SMPDL3A, SMTNL1, SNX10, SNX9, SOX5, SP110, SPACA6, SPAG6, SPATC1, SPATS2L, SPP1, SPPL2A, SPRED2, SPSB1, SQOR, SSTR2, ST3GAL1, ST8SIA1, STAP2, STAT1, STAT2, STEAP1, STEAP1B, STEAP3, STK3, STOM, STX11, SUCNR1, SUSD6, SYNPO2, SYT8, SYTL4, TAF4B, TANK, TAP2, TBC1D16, TBC1D9, TBK1, TBX3, TCAF2, TCF7L2, TCHH, TCN2, TDRD7, TDRD9, TFEC, TFPI2, TGFA, TGM2, TIFA, TIMP1, TJP2, TLR1, TLR2, TLR3, TLR4, TLR8, TMEM106A, TMEM132A, TMEM140, TMEM150B, TMEM150C, TMEM200A, TMEM255B, TMEM26, TMEM51, TMEM54, TMEM92, TMT1B, TMTC1, TNFAIP2, TNFAIP6, TNFRSF1B, TNFRSF4, TNFRSF8, TNFRSF9, TNFSF10, TNFSF13B, TNIP1, TNIP3, TOM1, TOR4A, TPM4, TRAF3IP2, TRAFD1, TREM1, TREML2, TREML4, TRIM21, TRIM22, TRIM25, TRIM69, TRIP10, TRPA1, TRPM2, TSHZ3, TSPAN13, TTC7B, TUBA1C, TYMP, UBE2D1, UBE2J1, UBE2L6, UGCG, UPB1, UPK3B, USP18, USP32, USP6NL, VAC14, VAMP5, VASP, VAV1, VAV3, VCAM1, VCAN, VDR, VEGFA, VNN2, VPS37C, VPS9D1, VSIG10L, WARS1, WDFY1, WIPI1, WNT5A, XAF1, XIRP1, XKR7, XRN1, ZBTB17, ZDHHC19, ZEB2, ZFPM2, ZNF366, ZNF469, ZNRF1, ZNRF2, ZSWIM4
Column: mmc1.xlsx-24h_upregulated_genes-Unnamed_37

Genes (189): ACHE, ADIPOR1, ANKRD1, AOX1, ARID5A, ARNT2, ATP6V1D, AZIN1, BEST1, BTG3, C11orf96, C1orf122, C5orf15, CA12, CASP5, CCL20, CCND1, CD59, CDC6, CDK1, CFAP99, CFB, CKB, CPEB4, CSF3, CSGALNACT2, CSRNP1, CSRP2, CTTN, CXCL1, CXCL13, CXCL5, CXCL6, CYP27B1, CYP3A5, DCUN1D3, DDIT4, DLC1, DLL4, DNAJA1, DUSP1, DUSP4, DYNLT1, DYRK3, EAF1, ELL, ELL2, ELOVL7, ETS2, ETV3L, EXOC3L4, F2RL1, FAM124A, FAM20A, FCAMR, FICD, FOSL1, FOSL2, FRMD7, G0S2, GADD45B, GADD45G, GCKR, GJA4, GNG11, GNG12, GRIN3A, H2BC18, H2BC4, HAS1, HBEGF, HCAR2, HES1, HES4, HEY1, HMGA2, HMMR, IFI27, IFNG, IL19, IL1B, IL36G, INHBA, ITPRIP, JUNB, KCNK5, KLF5, KNDC1, LAMA3, LIF, LIMCH1, LOC124904411, LPAR3, LPAR4, MAFG, MAP1LC3A, MAPK8IP2, MCL1, MCM10, METRNL, MIDN, MMP10, MUCL1, MYEOV, N4BP1, NACAD, NAPA, NDFIP2, NFKBIA, NFKBIZ, NKD2, NKX3-1, NT5C3A, OR5B21, OSM, PDCD1, PDE2A, PDGFA, PDGFRA, PGAP1, PHLDA2, PIM2, PLAGL2, PLAT, PLEKHG2, PMEPA1, PNRC1, PPBP, PTGER3, PTGES, PTGS2, RAB1A, RGS16, RNF152, ROS1, RRAD, RRAGC, RSPH9, RYBP, SAMSN1, SAT1, SCN1B, SERPINB7, SGTB, SLC22A1, SLC25A37, SLC2A3, SLC6A8, SLC7A5, SLC8A2, SLCO4A1, SNAI1, SNCA, SOCS1, SOCS2, SOCS3, SORCS2, SPRY4, SRGAP1, SRGN, STAT3, STX1A, SVEP1, TAFA2, TAP1, TEAD3, TGM3, THBD, TM4SF1, TMEM158, TMEM217, TNF, TNFSF15, TP53INP2, TRIB1, TRPV4, TTC39A, TUBB2A, TUBB4B, UNC5A, UPP1, VASH2, WNT4, WTAP, ZBED2, ZC3H12A, ZFP36, ZNF267, ZNFX1
Column: mmc1.xlsx-24h_upregulated_genes-C_albicans_R_oryzae_shared_genes

Genes (187): ACHE, ADIPOR1, ANKRD1, AOX1, ARID5A, ARNT2, ATP6V1D, AZIN1, BEST1, BTG3, C11orf96, C1orf122, C5orf15, CA12, CASP5, CCL20, CCND1, CD59, CDC6, CDK1, CFB, CKB, CPEB4, CSF3, CSGALNACT2, CSRNP1, CSRP2, CTTN, CXCL1, CXCL13, CXCL5, CXCL6, CYP27B1, CYP3A5, DCUN1D3, DDIT4, DLC1, DLL4, DNAJA1, DUSP1, DUSP4, DYNLT1, DYRK3, EAF1, ELL, ELL2, ELOVL7, ETS2, ETV3L, EXOC3L4, F2RL1, FAM124A, FAM20A, FCAMR, FICD, FOSL1, FOSL2, FRMD7, G0S2, GADD45B, GADD45G, GCKR, GJA4, GNG11, GNG12, GRIN3A, H2BC18, HAS1, HBEGF, HCAR2, HES1, HES4, HEY1, HMGA2, HMMR, IFI27, IFNG, IL19, IL1B, IL36G, INHBA, ITPRIP, JUNB, KCNK5, KLF5, KNDC1, LAMA3, LIF, LIMCH1, LPAR3, LPAR4, MAFG, MAP1LC3A, MAPK8IP2, MCL1, MCM10, METRNL, MIDN, MMP10, MUCL1, MYEOV, N4BP1, NACAD, NAPA, NDFIP2, NFKBIA, NFKBIZ, NKD2, NKX3-1, NT5C3A, OR5B21, OSM, PDCD1, PDE2A, PDGFA, PDGFRA, PGAP1, PHLDA2, PIM2, PLAGL2, PLAT, PLEKHG2, PMEPA1, PNRC1, PPBP, PTGER3, PTGES, PTGS2, RAB1A, RGS16, RNF152, ROS1, RRAD, RRAGC, RSPH9, RYBP, S1PR3, SAMSN1, SAT1, SCN1B, SERPINB7, SGTB, SLC22A1, SLC25A37, SLC2A3, SLC6A8, SLC7A5, SLC8A2, SLCO4A1, SNAI1, SNCA, SOCS1, SOCS2, SOCS3, SORCS2, SPRY4, SRGAP1, SRGN, STAT3, STX1A, SVEP1, TAFA2, TAP1, TEAD3, TGM3, THBD, TM4SF1, TMEM158, TMEM217, TNF, TNFSF15, TP53INP2, TRIB1, TRPV4, TTC39A, TUBB2A, TUBB4B, UNC5A, UPP1, VASH2, WNT4, WTAP, ZBED2, ZC3H12A, ZFP36, ZNF267, ZNFX1
Column: mmc1.xlsx-24h_upregulated_genes-Unnamed_46

Genes (113): ABCD2, ADK, AFF2, AFF3, AFG1L, AGAP1, ANK3, ARHGAP15, ARHGEF4, ARID1B, ARL15, ASTN2, BBS9, BTBD9, C1QTNF3, CASK, CCDC7, CCDC91, CDKAL1, CEP128, CHCHD6, COMMD1, CTIF, DHRSX, DIP2C, DIS3L2, DTWD2, DYM, EIF4G3, EIPR1, ELMO1, FAF1, FARS2, FBXL13, FBXL17, FCER1A, FRY, FTO, FUT8, GMDS, GPHN, HLCS, IFT140, ITPR2, JAK2, KATNIP, KCNQ5, KDM4C, KIF16B, KLHL32, L3MBTL4, LRBA, LRRC20, MAP4, MCF2, MCF2L, MINAR1, MSH3, MSRA, MYO9A, NAV1, NCALD, NFIA, NINJ2, NR3C2, NTN1, NUBPL, PATJ, PCCA, PDSS2, PECR, PI16, PLCB1, PLXDC2, POLA1, PPP1R12B, PPP1R2C, PRKCA, PRKCE, PTPRM, RALGPS1, RNGTT, RPH3AL, RSRC1, RTN1, SAMD12, SBF2, SCAPER, SEMA6A, SH3RF3, SIL1, SLC4A4, SND1, SNX29, SPATA6, ST6GALNAC3, STAG1, STK39, TBC1D22A, TBC1D5, TMCO4, TMEM117, TMTC2, TOX, TRERF1, TTLL1, TTLL5, UBE2E2, WDR7, WDR70, XRCC4, ZFYVE9, ZSWIM5
Column: mmc1.xlsx-4h_downegulated_genes-A_fumigatus_unique_genes; mmc1.xlsx-4h_downegulated_genes-Unnamed_1

Genes (6): CD1D, NAIP, RGS14, RNASE6, SLC46A2, TMIGD3
Column: mmc1.xlsx-4h_downegulated_genes-A_fumigatus_C_albicans_shared_genes; mmc1.xlsx-4h_downegulated_genes-Unnamed_10

Genes (19): B4GAT1, CASS4, CCR2, CD101, CSF1R, KIAA1614, LRRK2, LTBP2, MAML3, MEGF9, MPEG1, PC, PTGFRN, RAB3D, RAI14, TM6SF1, TMEM170B, VASH1, VCAN
Column: mmc1.xlsx-4h_downegulated_genes-A_fumigatus_C_albicans_R_oryzae_shared_genes; mmc1.xlsx-4h_downegulated_genes-Unnamed_19

Genes (30): ATG4C, ATXN1, BMPR1A, CAMK1D, CDK14, CLEC6A, CPEB3, ENOX2, ERC1, FER, FOXN3, GAPT, KCNK13, LINC02798, MNDA, MYO1D, PAX6, PLXNA2, PSD3, PTK2, SIAH3, SIGLEC16, SKAP2, SLC16A7, SLC8A1, STEAP4, SYT2, TLR8, UNC13B, XXYLT1
Column: mmc1.xlsx-4h_downegulated_genes-A_fumigatus_R_oryzae_shared_genes

Genes (30): ATG4C, ATXN1, BMPR1A, CAMK1D, CDK14, CLEC6A, CPEB3, ENOX2, ERC1, FER, FOXN3, GAPT, KCNK13, MNDA, MYO18A, MYO1D, PAX6, PLXNA2, PSD3, PTK2, SIAH3, SIGLEC16, SKAP2, SLC16A7, SLC8A1, STEAP4, SYT2, TLR8, UNC13B, XXYLT1
Column: mmc1.xlsx-4h_downegulated_genes-Unnamed_28

Genes (101): ABHD5, ADAMTS1, ALDH3B1, ANG, ARHGEF40, ASGR1, AVPI1, BEAN1, C19orf38, C1orf162, C5AR2, CAMK1, CARD9, CATSPER1, CCDC9B, CD300LB, CD300LF, CD36, CDH26, CEBPD, CFAP119, CKLF, CLEC10A, CLMN, CORO1B, CREB3L1, CREB5, CRISPLD2, CYBRD1, DBP, EEPD1, ENHO, EPHB1, FLRT2, FOS, FOXQ1, FUT7, GLT1D1, H3C4, HMOX1, IMPA2, INKA2, IQGAP3, KCNK10, LAMB2, LRP1, LRRC4, LTA4H, MERTK, MME, MS4A6A, MYCL, MYO1F, NCKAP5L, NDST1, NECAB2, NECTIN4, NFAM1, NFE2, NMUR1, OPRL1, PDGFRB, PDK4, PEAK3, PELI3, PHOSPHO1, PLCD3, PLEKHG3, PLEKHH3, PLPP7, PLPPR2, PLXNB2, PPL, PRAM1, PROC, RBP7, RCN3, RGS12, RIN1, SCAMP5, SERINC2, SIGLEC7, SLC16A5, SLC22A15, SLC35E4, SLC4A3, SMAD6, SNX30, SOWAHD, SULF2, TET1, TIGD3, TIMP2, TK2, TMEM86A, TNFRSF10C, TNNT1, ZBTB7B, ZNF219, ZNF385A, ZNF467
Column: mmc1.xlsx-4h_downegulated_genes-C_albicans_unique_genes; mmc1.xlsx-4h_downegulated_genes-Unnamed_37

Genes (56): ARAP3, ATOSB, CALHM2, CDH5, CDH6, CHAD, CMTM1, CXCR1, CXCR2, CYP24A1, CYP2S1, DHRS9, DSC2, EDNRB, FAM114A1, FCGR3B, FPR3, FUCA1, GPR162, HASPIN, HCRTR1, HGF, INSR, IQSEC2, KANK2, KCNE3, MICALL2, MTMR11, NACC2, NHSL2, NLRC4, NLRP12, NOTCH3, PALLD, PFKFB4, PGBD5, PTPRH, RASAL1, RASAL2, RFX2, RNASE1, RNF217, RPS6KA1, SIRPB2, SLC26A6, SLC37A2, TGFBI, TGM2, TGM5, THBS2, TINAGL1, TLR6, TNFRSF11A, TNS1, YPEL4, ZBTB47
Column: mmc1.xlsx-4h_downegulated_genes-C_albicans_R_oryzae_shared_genes; mmc1.xlsx-4h_downegulated_genes-Unnamed_46

Genes (17): ABCA9, ASGR2, CCR2, CD101, CLEC10A, CLEC4C, CORIN, FCN1, FN1, MS4A6A, NFXL1, PKIB, RNASE6, SCAMP5, SCNN1A, TGM5, TNFRSF11A
Column: mmc1.xlsx-24h_downegulated_genes-A_fumigatus_C_albicans_R_oryzae_shared_genes; mmc1.xlsx-24h_downegulated_genes-Unnamed_19

Genes (17): ADAMTS6, AOC1, DSG2, GPX3, IFITM3, INSM1, LAMP3, PALD1, RAMP1, RUFY4, SHCBP1, SIGLEC1, TNNT2, TSPAN15, VMO1, WNT5B, ZMYND15
Column: mmc1.xlsx-24h_downegulated_genes-A_fumigatus_R_oryzae_shared_genes; mmc1.xlsx-24h_downegulated_genes-Unnamed_28

Genes (209): ADAMTS1, ADRA2A, ADRB2, AKR7A3, ALKAL2, ALOXE3, ALS2CL, ANKRD18A, ANKS1B, APOE, ARL5C, ASGR1, ASPDH, ATG9B, ATRNL1, AVP, AZU1, BFSP1, C1orf162, CA4, CABP4, CACHD1, CACNA1I, CACNA2D2, CALY, CAMP, CCT6B, CD1E, CD40LG, CDH6, CDKN2C, CFAP53, CHN1, CIROZ, CLEC11A, CLEC9A, CMTM2, COL11A2, CORO6, CRISP2, CRISP3, CYP2E1, CYP4F3, DBP, DCST1, DCST2, DEFA4, DEPDC7, DNAI2, DNAJB13, DNM1, DNTT, DOC2A, DOK2, DRGX, DSC1, DSEL, EFNA3, EPB41L4B, EPHB3, EPHB6, EPS8, ERBB3, ERP27, FBXL16, FBXO27, FGF9, FILIP1L, FNDC11, FNDC7, FXYD2, GALNT9, GCOM1, GGTA1, GLIPR1, GNAI1, GPAT3, GPER1, GPR146, GPR150, GPR152, GRIN2C, GRM2, GSTM2, GUCY2C, HAP1, HEMGN, HID1, HKDC1, HLF, HOMER2, HPCAL4, HRK, IGSF22, IL36A, IQGAP3, KCNH2, KCNH3, KCNJ5, KCNMB4, KLHL31, KLLN, KRT2, KRT72, KRT73, LAMA2, LCNL1, LDLRAP1, LGI4, LIM2, LRRN3, M1AP, MADCAM1, MANSC1, MPO, MPZL2, MROH6, NDRG2, NEFM, NEIL1, NODAL, NOG, NRCAM, NTN5, NTNG1, NUDT6, ODAD1, OLFM2, OR10G2, P3H2, P3H3, PARVA, PDZD4, PHOSPHO1, PHYHD1, PKP2, PLAC9, PLCH2, PLLP, PLXDC1, PODN, PPEF2, PPFIA4, PPM1J, PTGDS, RAB6B, RASGRP2, RASSF1, RBFOX3, RGL3, RGS18, RHBDL1, RPGRIP1, RPH3A, SCARF2, SCN4A, SEMA6C, SH3BGRL2, SIGIRR, SLC40A1, SLC4A3, SMIM10L2A, SORBS3, SORCS3, SPC24, SPINK2, SPOCD1, STMN3, STUM, TGFB2, TIGD3, TINAGL1, TKTL1, TMC8, TMEM130, TMEM132E, TMEM204, TMEM86A, TNFRSF10C, TNNT3, TPM2, TRABD2A, TRH, TRIM7, TRIM73, TRPC6, TRPM5, TRPV6, TSGA10IP, TSPAN12, TSPAN32, UBASH3A, UBXN11, UMODL1, USP2, VIPR1, VSIG1, VWA3A, VWF, WNT1, WNT10B, WNT3, WNT7A, WSCD2, ZCCHC12, ZDHHC11B, ZMYND10, ZNF774, ZNF878
Column: mmc1.xlsx-24h_downegulated_genes-C_albicans_unique_genes

Genes (209): ADAMTS1, ADRA2A, ADRB2, AKR7A3, ALKAL2, ALOXE3, ALS2CL, ANKRD18A, ANKS1B, APOE, ARL5C, ASGR1, ASPDH, ATG9B, ATRNL1, AVP, AZU1, BFSP1, C1orf162, C2orf81, CA4, CABP4, CACHD1, CACNA1I, CACNA2D2, CALY, CAMP, CCT6B, CD1E, CD40LG, CDH6, CDKN2C, CFAP53, CHN1, CIROZ, CLEC11A, CLEC9A, CMTM2, COL11A2, CORO6, CRISP2, CRISP3, CYP2E1, CYP4F3, DBP, DCST1, DCST2, DEFA4, DEPDC7, DNAI2, DNAJB13, DNM1, DNTT, DOC2A, DOK2, DRGX, DSC1, DSEL, EFNA3, EPB41L4B, EPHB3, EPHB6, EPS8, ERBB3, ERP27, FBXL16, FBXO27, FGF9, FILIP1L, FNDC11, FNDC7, FXYD2, GALNT9, GCOM1, GGTA1, GLIPR1, GNAI1, GPER1, GPR146, GPR150, GPR152, GRIN2C, GRM2, GSTM2, GUCY2C, HAP1, HEMGN, HID1, HKDC1, HLF, HOMER2, HPCAL4, HRK, IGSF22, IL36A, IQGAP3, KCNH2, KCNH3, KCNJ5, KCNMB4, KLHL31, KLLN, KRT2, KRT72, KRT73, LAMA2, LCNL1, LDLRAP1, LGI4, LIM2, LRRN3, M1AP, MADCAM1, MANSC1, MPO, MPZL2, MROH6, NDRG2, NEFM, NEIL1, NODAL, NOG, NRCAM, NTN5, NTNG1, NUDT6, ODAD1, OLFM2, OR10G2, P3H2, P3H3, PARVA, PDZD4, PHOSPHO1, PHYHD1, PKP2, PLAC9, PLCH2, PLLP, PLXDC1, PODN, PPEF2, PPFIA4, PPM1J, PTGDS, RAB6B, RASGRP2, RASSF1, RBFOX3, RGL3, RGS18, RHBDL1, RPGRIP1, RPH3A, SCARF2, SCN4A, SEMA6C, SH3BGRL2, SIGIRR, SLC40A1, SLC4A3, SMIM10L2A, SORBS3, SORCS3, SPC24, SPINK2, SPOCD1, STMN3, STUM, TGFB2, TIGD3, TINAGL1, TKTL1, TMC8, TMEM130, TMEM132E, TMEM204, TMEM86A, TNFRSF10C, TNNT3, TPM2, TRABD2A, TRH, TRIM7, TRIM73, TRPC6, TRPM5, TRPV6, TSGA10IP, TSPAN12, TSPAN32, UBASH3A, UBXN11, UMODL1, USP2, VIPR1, VSIG1, VWA3A, VWF, WNT1, WNT10B, WNT3, WNT7A, WSCD2, ZCCHC12, ZDHHC11B, ZMYND10, ZNF774, ZNF878
Column: mmc1.xlsx-24h_downegulated_genes-Unnamed_37

Genes (274): A2M, ABCA6, ACP3, ADAM15, ADAM22, ADAM23, ADGRD1, ADGRG1, AGAP1, AHNAK2, AIFM3, AK5, ANG, ANGPT1, ANK1, ANKRD55, ANTXR1, ANXA9, AQP3, ARHGEF4, ARPIN, ASB13, ASRGL1, ATP6V1C2, BAIAP3, BEAN1, BRSK2, C11orf21, C12orf42, C14orf132, C21orf58, CABLES1, CALHM2, CAMK1, CAPN12, CARD9, CAT, CCDC68, CD1C, CD1D, CD27, CD300LB, CD302, CD36, CD4, CD52, CD79B, CD9, CDC14B, CDHR1, CHST13, CLDN9, CLMB, CNTNAP2, COL23A1, CORO2B, CPED1, CPVL, CREB5, CRIP1, CRIP3, CRYBG2, CSF3R, CTNNBIP1, CTSF, CTSG, CTTNBP2, CX3CR1, CXCR1, CXCR2, CYBRD1, CYP46A1, DCHS1, DGKD, DHRS9, DOK7, DPEP2, DPEP3, DRC2, DTX1, DZIP1L, ENAM, EPHX2, EYA4, FABP4, FAM110C, FAM178B, FAM81A, FAT4, FCGR2B, FCMR, FCRL2, FGF17, FGFBP2, FGFR2, FGL2, FN3K, FNDC10, FSTL4, GAPT, GPA33, GPC4, GPR34, GPR82, HAL, HGF, HLA-DMB, HOPX, HSD17B3, HSPG2, IGSF10, IGSF9B, IL11RA, IMPA2, IQSEC2, ISM1, ITGA11, JAML, JUP, KALRN, KCNG1, KCNH8, KCNJ1, KCNK10, KCNK17, KCNQ1, KHK, KIF26B, KLHL14, KLHL3, KLRB1, KRTAP5-1, LDB2, LGALS12, LGALS2, LGR6, LRP3, LYZ, MAML3, MAP2K6, MARVELD1, MFGE8, MGST2, MINDY1, MLC1, MNDA, MYCL, MYLK4, MYOM1, MYT1, N4BP3, NAV2, NEBL, NETO1, NEXMIF, NHS, NHSL2, NIBAN3, NIPAL1, NLRP1, NME8, NMUR1, NRG1, NSUN7, OLFM1, OPHN1, OR13A1, PACSIN1, PADI2, PALLD, PARM1, PC, PCDH1, PCOLCE, PDGFC, PEX5L, PI16, PIP5K1B, PITPNM2, PLAAT5, PLB1, PLBD1, PLCB1, PLCB2, PLD4, PNPLA7, PON2, PROC, PRR11, PRSS23, PRSS36, PTCH1, PTGDR, PTGDR2, PTGFRN, RAB37, RAB40B, RASA4, RASA4B, RASAL1, RASSF6, RBMS2, RCBTB2, RFLNB, RGS14, RNASE1, RTN1, RTN4R, S100A4, SCN4B, SDK2, SELENOP, SERPINF1, SERPINF2, SFRP4, SHANK3, SIRPG, SIT1, SLC14A1, SLC16A11, SLC16A5, SLC1A7, SLC27A1, SLC38A11, SLC46A1, SLC46A2, SLFN14, SNORC, SORL1, SPACA9, SPAG8, SPIRE2, SPNS3, SRD5A3, SSBP2, STAB1, STXBP1, STXBP6, SULF2, SYNGR1, SYTL1, TAFA1, TBC1D10C, TCEA3, TCTN1, TEAD2, TENM1, TET1, THBS4, THSD7A, TLR5, TMEM116, TMEM143, TMEM71, TMIE, TMIGD3, TMT1A, TPCN1, TPPP3, TRAF3IP3, TREM2, TRIM2, TRIM9, TSPAN18, TTC16, TTYH2, UGT2B11, UNC45B, VPREB3, VSIG4, VXN, XKRX, XYLB, YPEL4
Column: mmc1.xlsx-24h_downegulated_genes-C_albicans_R_oryzae_shared_genes

Genes (276): A2M, ABCA6, ACP3, ADAM15, ADAM22, ADAM23, ADGRD1, ADGRG1, AGAP1, AHNAK2, AIFM3, AK5, ANG, ANGPT1, ANK1, ANKRD55, ANTXR1, ANXA9, AQP3, ARHGEF4, ARPIN, ASB13, ASRGL1, ATP6V1C2, BAIAP3, BEAN1, BRSK2, C11orf21, C12orf42, C14orf132, C21orf58, CABLES1, CALHM2, CAMK1, CAPN12, CARD9, CAT, CCDC68, CD1C, CD1D, CD27, CD300LB, CD302, CD36, CD4, CD52, CD79B, CD9, CDC14B, CDHR1, CHN2, CHST13, CLDN9, CLMB, CNTNAP2, COL23A1, CORO2B, CPED1, CPVL, CREB5, CRIP1, CRIP3, CRYBG2, CSF3R, CTNNBIP1, CTSF, CTSG, CTTNBP2, CX3CR1, CXCR1, CXCR2, CYBRD1, CYP46A1, DCHS1, DGKD, DHRS9, DOK7, DPEP2, DPEP3, DRC2, DTX1, DZIP1L, ENAM, EPHX2, EYA4, FABP4, FAM110C, FAM178B, FAM81A, FAT4, FCGR2B, FCMR, FCRL2, FGF17, FGFBP2, FGFR2, FGL2, FN3K, FNDC10, FSTL4, GAPT, GPA33, GPC4, GPR34, GPR82, HAL, HGF, HLA-DMB, HOPX, HSD17B3, HSPG2, IGSF10, IGSF9B, IL11RA, IMPA2, IQSEC2, ISM1, ITGA11, JAML, JUP, KALRN, KCNG1, KCNH8, KCNJ1, KCNK10, KCNK17, KCNQ1, KHK, KIF26B, KLHL14, KLHL3, KLRB1, KRTAP5-1, LDB2, LGALS12, LGALS2, LGR6, LRP3, LYZ, MAML3, MAP2K6, MARVELD1, MFGE8, MGST2, MINDY1, MLC1, MNDA, MYCL, MYLK4, MYOM1, MYT1, N4BP3, NAV2, NEBL, NETO1, NEXMIF, NHS, NHSL2, NIBAN3, NIPAL1, NLRP1, NME8, NMUR1, NRG1, NSUN7, OLFM1, OPHN1, OR13A1, PACSIN1, PADI2, PALLD, PARM1, PC, PCDH1, PCOLCE, PDGFC, PEX5L, PI16, PIP5K1B, PITPNM2, PLAAT5, PLB1, PLBD1, PLCB1, PLCB2, PLD4, PNPLA7, PON2, PROC, PRR11, PRSS23, PRSS36, PTCH1, PTGDR, PTGDR2, PTGFRN, RAB37, RAB40B, RASA4, RASA4B, RASAL1, RASSF6, RBMS2, RCBTB2, RFLNB, RGS14, RNASE1, RTN1, RTN4R, S100A4, SCN4B, SDK2, SELENOP, SERPINF1, SERPINF2, SFRP4, SHANK3, SIRPG, SIT1, SLC14A1, SLC16A11, SLC16A5, SLC1A7, SLC27A1, SLC38A11, SLC46A1, SLC46A2, SLFN14, SNORC, SORL1, SPACA9, SPAG8, SPIRE2, SPNS3, SRD5A3, SSBP2, STAB1, STXBP1, STXBP6, SULF2, SYNGR1, SYTL1, TAFA1, TBC1D10C, TCEA3, TCTN1, TEAD2, TENM1, TET1, THBS4, THSD7A, TLR5, TMC6, TMEM116, TMEM143, TMEM71, TMIE, TMIGD3, TMT1A, TPCN1, TPPP3, TRAF3IP3, TREM2, TRIM2, TRIM9, TSPAN18, TTC16, TTYH2, UGT2B11, UNC45B, VPREB3, VSIG4, VXN, XKRX, XYLB, YPEL4
Column: mmc1.xlsx-24h_downegulated_genes-Unnamed_46

Paper: PMC8039545 (part 2 of 2)
